Paper: PMC11978348
Gene lists read by software from the paper's tables and supplementary files (Rummagene). Names were converted to human gene symbols, whatever the organism studied; row order is not kept.

Column: mmc1.pdf-3-Immune_1
Genes (7): CD27 CD40 CD44 CD80 ICOS IL7R PDCD1LG2

Column: mmc1.pdf-3-Immune_2
Genes (5): CD14 CD163 CD34 CEACAM8 FOXP3

Column: mmc1.pdf-4-Unnamed_0
Genes (13): ADCY5 BAD BRAF CCL15 CCL21 CCL23 CX3CR1 CXCL6 CXCR6 GNAI3 GRK6 PF4V1 PLCG1

Column: mmc1.pdf-4-Unnamed_3
Genes (12): BCL2 BCL2L1 CCND1 COL4A2 E2F1 ITGA6 LAMA3 LAMA4 MAX PTEN RXRB ZBTB17

Column: mmc1.pdf-4-Unnamed_10
Genes (8): CD40 MAP3K14 PSMA7 PSMB5 PSMD12 PSMF1 SEM1 TNFRSF12A

Column: mmc1.pdf-4-Unnamed_14
Genes (7): ADRM1 PSMA7 PSMB5 PSMC4 PSMD12 PSMF1 SEM1

Column: mmc1.pdf-4-Unnamed_15
Genes (19): BAD BCL2 BRAF CCND1 CCND2 COL4A2 COL9A2 COMP EGFR FLNA ITGA6 LAMA3 LAMA4 MAP2K1 MET PGF PTEN RAC3 THBS3

Column: mmc1.pdf-4-Unnamed_17
Genes (11): BTRC CD8B ELMO1 NUP214 PSMA7 PSMB5 PSMC4 PSMD12 PSMF1 RANGAP1 SEM1

Column: mmc1.pdf-4-Unnamed_21
Genes (5): CCL20 CCR1 CD80 IL10RA IL1R2
